Paper: PMC12895834
Source: Rummagene, which extracts columns of genes from supplementary tables. Genes are given as human symbols even where the study used another organism, and not in the table's order.

Column: 40364_2026_891_MOESM1_ESM.xlsx-Table_1-Parental_Gene
Genes (495): SMARCA5 RNF19B USP14 ZHX1 ZNF532 USP25 RAD23B CREBBP TLK1 PDHX CDYL2 CLASP2 HTT NCOA2 CNOT2 SUCO CCSER2 PARD3 XRN2 ANKHD1 KYNU PICALM UBA2 LARP4 IL20RB HUWE1 PHACTR2 VAPB RBM33 TM9SF3 GCN1 KANSL1 CCT2 CANX CCAR1 SEPTIN10 MRPS35 TSPAN14 ANKRD26 NIPBL MGA APLF SPPL3 GNB1 NEIL3 PTBP3 IDE BAZ1B TRAF3 AURKA TJP1 TBC1D1 DLG1 TXNRD1 BIRC2 MCTP2 PDE10A TBC1D31 ETNK1 ZCCHC7 PAPPA ITCH MTHFD2L UBE2Q2 SP100 EHBP1 MKLN1 SAFB2 FNDC3B KTN1 KPNA5 ANKRD12 SLTM CCDC18 PPP6R2 OTUD4 RSPO3 BRIP1 WDR1 MIB1 KDM4B RACGAP1 PCNX2 ACVR2A VPS37A SLF2 UHRF2 SETD3 CEP72 ZBTB40 KDM1A KIAA1958 IGF1R DCP2 KIF20B SEPTIN9 MIA2 ZNF81 LRP5 DCUN1D4 CCDC138 MYO15B ERC1 ANKRD13C NECTIN3 ATP5F1C RNF169 AP3B1 SNX5 USP7 YY1AP1 FAT1 SEMA4B CDC42BPA YTHDF2 MAPKAPK5 MED13 BMAL2 UBQLN1 EMC2 CLIP1 SLC38A1 ZCCHC2 ZDBF2 CHST15 SLC6A6 FGGY MAPK1 WWC3 SUMF1 CCDC66 RBM39 SCAPER BACH1 DNAJB6 FAM169A SCLT1 AHCTF1 ABR FOXK2 KMT2E MSH3 CSGALNACT2 LPAR1 SLC22A3 CEP192 RPL29 SLC25A16 ANKRD17 FIP1L1 SLC41A2 HIPK2 XPO1 RSRC1 APOOL TMEM116 ABCC3 CEP128 DNAJC3 FANCL HBS1L ORC4 FLVCR1 FOCAD SLC39A8 PCMTD1 KMT2C ARHGAP12 ANKIB1 MEMO1 SLX4IP LPGAT1 RPS5 MAN1A2 ACBD6 SLC45A4 GLS PDE4D PDZD2 TASOR RAB23 DOCK5 PTPRM POLR2A PIP4K2B TDRD3 VWA8 CLASP1 DNA2 GPATCH2L PRDM5 NUP54 KLHL2 PHKB DYRK1A NUP153 ZNF644 SMAD2 STIL GLCE CHD7 MAPKAP1 TOP1 RIMKLB GOLM1 FAM120A SUCLG2 TMEM181 RANBP2 UPF2 HNRNPC UBR2 NOPCHAP1 RANBP17 PSMB1 FUT8 DEK MTDH TRPC1 ATXN2 MTUS1 DROSHA TCEA1 ECPAS LRCH3 NF1 CAMSAP1 RTN4 ZFAT TRIO NAB1 PTK2 PITPNB ZMYM4 KAT6A DYNC1H1 GGA3 LAPTM4B RPAP2 POF1B BARD1 SCAF4 CTNNA1 PARP12 HIBADH RNF13 EXOC2 CEP70 DNAH14 RNF111 LETMD1 SCYL2 PPP2R3B FOXJ3 SPAG16 ATXN10 PTGES3 KHDC4 PHIP SLC25A24 SNX25 RRM2 BMPR2 BCLAF3 GOLPH3 AGFG1 BIRC6 CNOT6L ZNF148 TAX1BP1 HMGCS1 VAPA BPTF TENT2 ANKRD11 TTC39C APBB2 API5 TBC1D14 GCLM ME1 CCDC134 SCAP TRIP12 ZKSCAN1 YIPF6 USP3 ELF1 MINDY3 UBR5 ANKLE2 ASAP1 NHLRC2 EIF3E UGGT2 FGD4 ARHGAP5 MIER1 ZBTB10 ABCC1 ASPH TNFRSF21 AARS1 ADAMTS6 BRD10 PHC3 MIPOL1 PTGR1 DNAJC6 TXNDC11 ZFAND6 UXS1 ZBTB20 PTPRA KIF2C PPP1R13B ARL13B HERC4 SNX13 PATL1 MED6 TMEM165 OMA1 FBXL5 ZFX MYCBP2 ZMYND11 FAM13B TUT4 ATG7 RNF168 PPP4R1 USP10 UTRN UBAC2 TAF2 AFG2A FARP2 RYK RAB3IP LMBR1 ELK4 SCMH1 ARHGEF12 ARID1A PTP4A2 PSD3 PHF12 ILKAP UBE3A SPECC1L UBAP2 CMPK1 PPP1R12C RBMS2 DCTN2 PSMA7 CHAF1A CLEC16A VPS13C STT3B GLIS3 RAB6A TUBGCP3 ASH1L TCEANC TNPO1 EPHB4 ACACA RILPL1 TMEM245 MAPK9 BANP N4BP2L2 METTL3 PLEKHM3 RLF GON4L ATP13A3 PIGN SHOC2 MAP3K5 ZBTB46 ZNF609 SCAF8 ZNF208 CCDC91 CDK13 SP3 PDLIM5 MYO10 TNRC6A FGD6 UIMC1 SLC4A4 SLF1 PGD MYOF UBE3D ANAPC7 TNPO3 TUT7 CHD2 NEK7 VAMP3 RSL1D1 GRB14 RICTOR ETFA N4BP1 DYNC2I1 SIRT5 ZBTB44 FARSA MLLT3 IARS1 NFATC3 UTP18 TTC13 EXOC6 PHLDB2 SMAD4 UTP25 TMOD3 PLOD2 VPS35L RANBP9 DNTTIP2 AKT3 CRKL KIF16B UQCRC2 TUSC3 HECTD1 HIPK3 RREB1 CDYL HAT1 NDUFA10 CYP24A1 LRP6 FANCB SYNE2 RPRD1A FAM193A TMPO FBXW4 FCHO2 EZH2 SRBD1 WDR41 RERE STAG1 SPIDR ASCC3 NRIP1 GLIS2 ZBTB35 CORO1C QSER1 RARS1 DOCK1 ANO6 CSNK1G3 BTAF1 NSD2 HDAC4 NAV3 CASP8AP2 CTBP1 DYNC1LI1 ACP6 FBXW7 CLPX GMPS LIFR DIS3L2 RHOBTB3 CSPP1 CRY2 PDE3B DHTKD1 SPECC1 AAGAB TBCD VRK1 C6orf136 CHD1L ZNF451 CAPRIN1 PAFAH1B2 HPS5 SLCO1B3 PPP4R3A SEC11A

Column: 40364_2026_891_MOESM3_ESM.pdf-0-Unnamed_0; 40364_2026_891_MOESM4_ESM.docx-0-circRNA
Genes (10): RNF13 DNAH14 NEIL3 SPECC1 ARHGAP12 SMARCA5 HIPK3 CEP192 TNFRSF21 CYP24A1
